Paper: PMC4693469
Source: Rummagene, which extracts columns of genes from supplementary tables. Genes are given as human symbols even where the study used another organism, and not in the table's order.

Column: ACEL-14-0924.nxml--Unnamed_10
Caption: of studies have published lists of epigenetic clock sites in blood (Bocklandt et al., 20**1**)  Eleven CpG sites associated with age in blood in at least four of the eight studies examinedCELF6NHLRC1GLRA1LAG3HTR7SCGNEDARADDPDE4CIPO8GREM1KCNK12
Genes (11): CELF6, EDARADD, GLRA1, GREM1, HTR7, IPO8, KCNK12, LAG3, NHLRC1, PDE4C, SCGN
